Paper: PMC10899769
Gene lists read by software from the paper's tables and supplementary files (Rummagene). Names were converted to human gene symbols, whatever the organism studied; row order is not kept.

Column: gkae014_supplemental_file.pdf-3-Unnamed_0; gkae014_supplemental_file.pdf-8-T47D; gkae014_supplemental_file.pdf-10-T47D
Genes (6): H1-0, H1-10, H1-2, H1-3, H1-4, H1-5
